Paper: PMC11726764
Source: Rummagene, which extracts columns of genes from supplementary tables. Genes are given as human symbols even where the study used another organism, and not in the table's order.

Column: biomolecules-14-01624.nxml-Table_3-Strain
Genes (16): PSMD1, RPS13, RPS15, RPS16, RPS17, RPS18, RPS19, RPS20, RPS21, RPS23, RPS24, RPS25, RPS26, RPS27, RPS28, RPS5
